Paper: PMC7306179
Source: Rummagene, which extracts columns of genes from supplementary tables. Genes are given as human symbols even where the study used another organism, and not in the table's order.

Column: NIHMS1596752-supplement-5.xlsx-H293T_editing_levels-Unnamed_2
Caption: editing levels, demonstrating that Zfr knockdown alters editing levels in this mammalian neuronal context (**Table S4**)
Genes (576): AARS2, AASS, ABHD11, ABHD17B, ABHD2, ACBD7, ACOX1, ACTG1, ADAP2, AFMID, AHR, AJUBA, ALDH6A1, ALKBH4, AP5S1, APAF1, APPL1, ARF3, ARG2, ARHGAP11A, ARHGEF6, ARL16, ARPIN-AP3S2, ARPP19, ARRB1, AS3MT, ATAD3A, ATAD3B, ATG10, ATG12, ATG14, ATP6V0A2, ATPAF1, AUNIP, AURKA, BAG5, BCAS4, BCAT1, BFAR, BKGD, BLOC1S5, BLOC1S6, BMAL2, BORCS7, BPHL, BPNT1, BRI3BP, BUD23, C15orf40, C19orf12, C1orf174, C21orf58, C2orf15, CAND1, CARD8, CARHSP1, CASP6, CAV2, CAVIN1, CBX5, CCDC125, CCDC8, CCNI, CDC5L, CDC6, CDCA7L, CENPH, CENPL, CENPN, CENPV, CEP44, CEP97, CES2, CHMP4C, CHRAC1, CILK1, CLCC1, CLN8, CLSPN, CNIH4, COA8, COG7, COMMD2, COPA, COQ7, COX15, COX18, COX20, CPLANE2, CPSF2, CRCP, CRK, CRLF3, CRTAP, CTC1, CWF19L1, CYB5D2, DBT, DCAF11, DCAF16, DCLRE1C, DCP2, DDI2, DDOST, DDX19A, DDX46, DDX52, DDX55, DEGS1, DENND4C, DENND6A, DESI1, DFFA, DHFR, DHTKD1, DIPK1A, DIS3L, DNAH14, DNAJC21, DNAJC24, DNAJC3, DNASE2, DNM1L, DNMT1, DTD2, DTWD2, DUSP16, DZIP1, EEF1A1, EEF2K, EID2B, EIF1AD, EIF2AK2, EIF2AK4, EIF2S1, EIF2S3, EIF3E, ELF2, ERO1A, ETS2, EXOC8, EXOSC10, EXOSC2, EXOSC6, F11R, FAABTP, FAAP24, FADS1, FAHD1, FAM20B, FAN1, FANCD2, FBXL4, FBXO17, FCF1, FIS1, FKBP14, FLCN, GATAD1, GATC, GATD1, GCN1, GDPD1, GEMIN6, GGA2, GINM1, GINS1, GIPC1, GJC1, GLTP, GM2A, GMCL1, GNAL, GNB4, GNE, GNL3L, GNPNAT1, GNS, GOLGA3, GPI, GPR157, GPX8, GRB2, GSK3B, GSPT1, GSR, GTF2F1, GTF2H3, GTF3C4, GTPBP3, H2AZ2, HAPSTR1, HAUS2, HEATR3, HELLS, HILPDA, HINT1, HS1BP3, HSCB, HSDL1, ICE2, ICMT, IFNAR2, IL10RB, IL13RA1, IMPACT, INPP5B, INTS11, INTS7, IPO9, IRAK1, IRAK4, IRF7, IRGQ, ISG20L2, IVD, KANK2, KCTD20, KIAA0319L, KIAA1143, KIF14, KIF1A, KIF1B, KIF3A, KIF3B, KLHL11, KLHL23, KNL1, KNTC1, KRIT1, L2HGDH, L3MBTL2, LARS1, LIMD1, LLPH, LONP1, LONP2, LONRF1, LPCAT3, LRRC47, LRRC57, LRRC58, LUC7L2, LYRM2, LYRM7, LZIC, MAGT1, MAP3K1, MAP3K20, MAPKAPK2, MATR3, MAVS, MBD3, MCCC2, MCFD2, MCM4, MCM8, MCRIP1, MDM2, MDM4, MED18, MED21, MED29, MEGF8, METTL23, METTL2A, METTL2B, METTL6, MEX3B, MMACHC, MMP15, MORF4L2, MPPE1, MRI1, MRPL30, MRPL52, MRPL57, MRPS10, MRPS16, MRPS17, MRPS21, MRPS30, MRTO4, MTAP, MTDH, MTR, MXRA7, MYEF2, MYL6, MYO1C, NBPF9, NCBP1, NCSTN, NDE1, NDRG4, NDUFAF7, NDUFB8, NDUFS1, NDUFV3, NECAB1, NEIL1, NFATC2IP, NFKBIB, NOCT, NOL9, NOP58, NPLOC4, NUBPL, NUDT4, NUP155, NUP43, ODR4, OGFOD1, ORAI2, ORC1, ORC6, OSGEPL1, OSTM1, PACSIN2, PAICS, PANK3, PAPOLA, PAQR3, PAQR5, PARD6G, PATJ, PCCA, PDCD7, PDK1, PECR, PEX26, PFAS, PFDN2, PFKP, PGAM5, PGAP1, PGK1, PGPEP1, PHAX, PIEZO1, PIGX, PIKFYVE, PLA2G12A, PLEKHB2, PM20D2, PNMA2, PNMA8A, PNPO, PNPT1, POFUT1, POGLUT3, POLA2, POLH, POLK, POLR1E, POLR2D, POLR3A, POMK, PPIA, PPM1K, PPP2R1B, PRKAR2A, PRKCA, PRKCSH, PRPF4, PRR11, PRXL2A, PSMB2, PSMD12, PSPH, PSTPIP2, PTCD3, PTER, PTPN14, PURB, PVR, QNG1, QRSL1, RAB29, RAB2B, RABEP1, RABGAP1, RACK1, RAD1, RBBP4, RBBP9, RBM3, RBM8A, RBSN, RELL1, RFC2, RFLNB, RFWD3, RHBDD3, RINL, RMND1, RNF115, RNF216, RPL13, RPL13A, RPL23, RPL23A, RPL27A, RPL37, RPL37A, RPL7L1, RPP14, RPP30, RPS10, RPS19, RPS8, RRAGD, RSRC1, RUFY3, SAMD8, SAMHD1, SAR1B, SAV1, SCAF11, SCIN, SCNN1D, SDE2, SDHAF4, SEC16A, SELENON, SERAC1, SERBP1, SERINC3, SF3B3, SFR1, SFXN1, SGO1, SGPP2, SGTB, SH3GLB2, SHPK, SINHCAF, SIRAL2, SKA1, SKI, SLC17A5, SLC22A5, SLC25A27, SLC25A51, SLC31A1, SLC35A3, SLC35D4, SLC35E1, SLC35E2B, SLC35F2, SLC35F6, SLC66A1, SLC7A2, SLC9A7, SNAP23, SNAPC3, SNRNP48, SNRPD3, SNX11, SNX22, SOD2, SON, SOX4, SPAG9, SPC24, SPCS3, SPECC1, SPIRE2, SRFBP1, SRP9, SSR3, STAT5B, STEEP1, STK4, STOM, SUMF2, SUN1, SURF4, SYAP1, SYT11, TADA2A, TAF1D, TAF8, TARDBP, TGS1, THAP5, THEM4, TIMM29, TIMM50, TIPE1, TIPIN, TLCD4, TM2D1, TMED4, TMEM140, TMEM184C, TMEM41B, TMEM97, TMF1, TMOD1, TMOD3, TMPO, TMT1A, TMX2, TNFRSF10A, TOP3A, TOR1AIP1, TOR1AIP2, TP53, TRAPPC6B, TRIM25, TRIM59, TRIM65, TRMT2B, TROAP, TRUB2, TSNAX, TSPAN31, TSR1, TTF1, TTF2, TTL, TUBD1, TUBGCP5, TXNDC15, UBXN2A, UBXN7, UCHL1, UGDH, UGGT1, ULK2, UPK3BL1, UQCR11, UQCRHL, URB1, USP22, VEZF1, VHL, VKORC1, VKORC1L1, VMA21, VPS41, WDR5, WSB1, XIAP, XPOT, XRCC2, XTBD1, YES1, YIPF4, ZBTB24, ZBTB44, ZCCHC10, ZDHHC20, ZFP30, ZNF121, ZNF234, ZNF273, ZNF3, ZNF397, ZNF430, ZNF431, ZNF460, ZNF529, ZNF562, ZNF587, ZNF639, ZNF652, ZNF714, ZNF74, ZNF770, ZNF776, ZNF829, ZNF850, ZUP1, ZYG11B
